Source: Rummagene, which extracts columns of genes from supplementary tables. Genes are given as human symbols even where the study used another organism, and not in the table's order.

Genes (18): ATRX, CHEK1, CHEK2, GPX1, GSX1, MLH1, MRE11, MSH2, POLH, RAD1, RAD50, RAD52, RAD9A, RFC5, RSPH1, SHPRH, TPK1, XPC
Column: eh4c00160_si_001.pdf-2-Biomarker

Genes (10): CHEK1, CHEK2, MSH2, POLH, RAD1, RAD50, RAD52, RAD9A, RFC5, SHPRH
Column: eh4c00160_si_001.pdf-4-Biomarker_name

Paper: PMC11934195
